Paper: PMC5027350
Source: Rummagene, which extracts columns of genes from supplementary tables. Genes are given as human symbols even where the study used another organism, and not in the table's order.

Column: PHY2-4-e12942.nxml--Gene_short_name
Caption: To identify transcriptomic changes following CRISPLD**2**  List of differentially expressed genesCRISPLD2SAMD15RASSF8HMGB2SNX4ULBP2ISY1AP000275.65GALNT4LEPROTL1ACTG2LRRIQ1TMEM67DCP1APOC1B‐GALNT4KCTD9KCTD9P4TSC22D2KCTD9P2SERTAD2RP11‐512M8.5ZCCHC10PSMB9FAM26EAPOL3SCO1IL15RAB3GNT5SLC41A2RP2C3MPP5CXCL8NBNSTK17BSLC9A6LRRC58CPOXCYCSPCGF5C12orf49GPR180ENPP5IRAK2CCL2MESTRP11‐554I8.2ARSIPIK3R3SPIN4CDK6GNB4SDPRPOMKINIPADCY7PSD3AC007620.3PLAG1CTC‐444N24.7PDCD4BLOC1S6PLAUENO1P4KRT19CTC‐444N24.11RASA2ZNF460PMAIP1SLC4A4HINT3ARSJEFHD2ELMOD2PAWRPIK3R1FAM46ANAP1L5ARL5BLINC00707ABCB10CNOT6LCLAT1TBC1D5HIPK2C4orf32RP11‐101E13.5AKIRIN1CPA4PDHXITGB8PTK2SYNPOSETD7CAV2CLDN12TROVE2GNPNAT1TULP3UBE2V2AGPAT9EIF4EBP2LPPUHMK1MMP1CXCL5C9orf41
Genes (94): GPR180, LRRC58, GALNT4, GNB4, C3, ARSJ, IRAK2, HIPK2, PLAU, LCLAT1, HMGB2, ADCY7, POMK, SLC41A2, ELMOD2, B3GNT5, CXCL5, CXCL8, RASA2, NBN, ISY1, PSMB9, PAWR, PDCD4, INIP, ARL5B, CRISPLD2, CPOX, CALHM5, BLOC1S6, LRRIQ1, ENPP5, RASSF8, LPP, PTK2, ACTG2, MEST, EFHD2, TENT5A, SYNPO, AKIRIN1, SPIN4, ZNF460, SLC4A4, DCP1A, SAMD15, TMEM67, IL15RA, CPA4, UHMK1, SLC9A6, RO60, TULP3, UBE2V2, KCTD9, CYCS, PMAIP1, CDK6, PALS1, ZCCHC10, CLDN12, CAV2, TSC22D2, MMP1, PLAG1, SPRING1, ULBP2, APOL3, PIK3R3, CARNMT1, CNOT6, SCO1, NAP1L5, RP2, STK17B, CCL2, ITGB8, PIK3R1, SNX4, KRT19, HINT3, GNPNAT1, TBC1D5, PCGF5, FAM241A, ARSI, ABCB10, LEPROTL1, EIF4EBP2, CAVIN2, PSD3, SETD7, PDHX, SERTAD2
